Gene lists read by software from the paper's tables and supplementary files (Rummagene). Names were converted to human gene symbols, whatever the organism studied; row order is not kept.

Genes (11): CD36, EPG5, FBXO7, GBA1, PARK7, PINK1, PLA2G6, POLG, PRKN, SYNJ1, VPS13C
Column: Supplementary_file_1.XLSX-Supplementary_table_1-Unnamed_11; Supplementary_file_1.XLSX-Supplementary_table_2-Supplementary_Table_2_SNVs_and_short_indels_in_compound_heterozygous_variants_with_early-onset_Parkinson_s_disease; Supplementary_file_1.XLSX-Supplementary_table_2-Unnamed_16; Supplementary_file_2.XLSX-All_case_variants_CH-ann_gene; Supplementary_file_2.XLSX-All_case_variants_CH-ann_Gene_refGene; and 1 more

Genes (7): ATP5PF, F2, F3, F5, F7, F8, F9
Column: Supplementary_file_1.XLSX-Supplementary_Table_4-Unnamed_4

Genes (5): LRRK2, PARK7, PINK1, PRKN, RET
Column: Supplementary_file_1.XLSX-Supplementary_Table_4-Unnamed_11; Supplementary_file_2.XLSX-All_case_variants_DI-Gene_1

Genes (5): FKBP4, GBA1, LRRK2, PINK1, PRKN
Column: Supplementary_file_1.XLSX-Supplementary_Table_4-Unnamed_12

Genes (7): FKBP4, GBA1, LRRK2, PARK7, PINK1, PRKN, RET
Column: Supplementary_file_1.XLSX-Supplementary_Table_5-Supplementary_Table_5_SNVs_and_short_indels_in_digenic_cases_with_early-onset_Parkinson_s_disease; Supplementary_file_1.XLSX-Supplementary_Table_5-Unnamed_16; Supplementary_file_2.XLSX-All_case_variants_DI-ann_gene; Supplementary_file_2.XLSX-All_case_variants_DI-ann_Gene_refGene; Supplementary_file_2.XLSX-All_case_variants_DI-ann_annotation_gene

Genes (14): CD36, DNAJC6, EPG5, FBXO7, GBA1, PARK7, PINK1, PLA2G6, POLG, PRKN, RFC1, SYNJ1, VPS13C, WASL
Column: Supplementary_file_2.XLSX-All_case_variants_CH-carrier_gene; Supplementary_file_2.XLSX-All_case_variants_CH-Gene

Genes (11): ATP5PF, F10, F11, F12, F2, F3, F5, F7, F8, F9, MAMLD1
Column: Supplementary_file_2.XLSX-All_case_variants_DI-FID

Genes (7): ATP13A2, FKBP4, GBA1, LRRK2, PINK1, PRKN, VPS35
Column: Supplementary_file_2.XLSX-All_case_variants_DI-Gene_2

Genes (9): ATP13A2, FKBP4, GBA1, LRRK2, PARK7, PINK1, PRKN, RET, VPS35
Column: Supplementary_file_2.XLSX-All_case_variants_DI-carrier_gene

Paper: PMC13736722
